Gene lists read by software from the paper's tables and supplementary files (Rummagene). Names were converted to human gene symbols, whatever the organism studied; row order is not kept.

Genes (1411): DNMT3L, CACNA2D1, TMC1, TANC2, TMCC1, SLC35G1, SEMA4A, IL12A, LMO1, GSTM4, CAVIN3, TMC7, MAL, NEK7, POU3F1, MRPL38, GRM1, CTIF, VPS8, KCNJ15, PBX4, EPM2A, TES, AKIP1, INSIG2, AKR1A1, VRK2, RAD51B, CHORDC1, GAPDH, SERPINE1, FBXO43, EXOC6, MYO18B, DESI2, PDE8A, TOGARAM2, RNF115, METTL15, PDZRN3, COL14A1, ZNG1B, AMOT, RAB3C, PLXDC2, PGAP1, PEX5L, SLC12A8, DAPK1, SNX22, PHF3, IL33, ANKRD30BL, CAMK1D, IL1R2, RGS4, CEP170, PALM2AKAP2, MARCKS, FERMT3, ARHGAP18, SIPA1, MREG, AIMP2, HES1, KLF9, TADA1, SMARCA4, ODF1, TNFRSF11B, ITGB8, COX6C, PPP1R12A, ARRDC4, PCDH7, AREG, ST3GAL1, PKD1, LAYN, VTA1, IVD, SURF4, EMC7, PFN1, UNC5B, ACYP1, PRC1, SNX1, COMMD6, SMG6, ALDH1A1, LAPTM5, CLDN4, GRHPR, CDCP1, LRIG2, SLC35E3, FNBP1, MAP3K4, PREP, NKAIN2, PLRG1, SERPINB9, PIGK, PC, SYT1, CEP57L1, LAMC2, DCAF6, BCL6, SYNE1, ZMIZ1, PEAK1, SETBP1, CXCL5, QPCT, GJA3, MCM9, PPM1H, CLASP1, LMNA, BMPER, PLAC8L1, TBCEL, SPARC, SCAMP1, FGF11, RPS27A, DPPA4, MEIS1, CHST11, RAB32, CYTH3, GALNT2, CD247, PRRT3, ECD, SLC6A5, FSHR, APPL2, ATP2C1, TMEM132D, LAPTM4B, STRN, NQO2, IRAG1, EXT2, RPLP1, IPO9, PSMD4, CPNE4, HAS2, SLC16A6, ADH7, DHX37, RASL11B, INF2, KANSL2, IRS2, TNRC6B, BLK, MAML2, RGS10, ANO10, LDAF1, AGL, ACO2, TGM3, VEGFC, CSTF2T, MAGOHB, LHX1, SOX13, SP3, POR, POLR3K, PUM3, ANKLE2, SUB1, MTMR14, AVPR1A, AXIN2, CCDC90B, ZFPM2, AKAP7, DAGLB, AURKB, RGMA, ACAP3, FBXL17, GOLPH3, CEP135, TGIF1, GORASP2, POLQ, YWHAZ, MYO1E, ZNRF3, SEPHS1, NHSL3, PLA2G6, NSMCE2, NENF, RPS6KA2, ULBP2, MAFG, LMCD1, RBFOX1, FGF10, COA1, RNF11, FSCN1, DCLK2, PHOSPHO1, DYRK1A, MIER1, SETX, CLSTN1, RAI14, DOCK5, HTR7, TM4SF20, TXNDC5, RGMB, NCBP2, STIM2, BID, MTAP, OSGIN1, PIK3CG, ST3GAL4, CHIC2, CDYL, DTWD1, IRX2, HS3ST5, SLC22A12, DRC8, H2AC17, UCN3, PJA2, FAM131B, TENT4B, OSER1, TMTC2, ZBTB8A, CDV3, C1GALT1, ATXN7L3B, POLM, CX3CR1, OPRM1, GSTM3, SLC52A3, SGMS1, ABCC5, PSMG1, CCDC66, LEFTY1, HSD17B7, SORBS2, SYNPO2, TBC1D32, NFYB, PIK3CA, EPHB3, CACNA1D, AAK1, SLMAP, FOXP1, LDLRAD4, GRIK4, DNAJB6, TWF1, NTS, TMEM119, CPNE8, DYNLL2, COLEC10, NRXN1, TALDO1, FRMD5, FBF1, AVPI1, RASGRP3, POLI, OXR1, CDC34, HHEX, SERPINF1, PRRX1, KLF5, DEFB113, KHDRBS3, ADAM17, RHOU, KRAS, SLC22A23, PSMD11, GABARAPL1, ST3GAL2, VEGFA, EYA4, TMEFF2, FBXL3, ZFAT, IPO13, GMDS, EXT1, YAF2, TBL1XR1, GBE1, FJX1, ZGPAT, MN1, VCF1, ENTHD1, MAP4K3, FBLIM1, RPS3A, STYK1, SNRPD3, SGK1, PYGB, MC3R, G3BP1, GPR161, PKDCC, CORO2B, EPHX1, TXN, SFRP2, SNX4, LMF1, LACTB, KMT2A, PKM, CHN2, ALDH8A1, BET1, NCAPD2, PRKG1, MTDH, CSF3, CCDC69, DCTD, COPS7A, PLA2G2D, ABHD17C, HAPLN1, ETAA1, BBS5, CAPNS1, SPTSSA, MMS19, ARHGAP23, PHTF2, OPCML, CEP120, NAPB, ADSS1, RPL5, MKRN2, PHYHIPL, GSTM1, PLCD1, PCDH20, JAG1, CCDC54, CFAP36, MLH3, ACTL7B, EFNA5, PARN, TTYH1, FZD7, SNX29, LAMA2, FRMD6, EFNB2, UBXN6, G6PD, WNT7B, LRBA, FGL2, TP53INP1, ANGPT1, SLC30A1, VWA5B2, TMSB4X, DCUN1D4, ADCY7, SLC44A3, PRPSAP2, KICS2, MMD, TRPV3, SPATA19, KL, RPRM, IL7, RPS12, PDLIM3, NDUFV2, ABCB9, NUP88, BICD1, SPIC, NOS1AP, CDK5RAP2, FGD2, LAMTOR2, TCIM, TSEN2, SLC40A1, LNPK, PPARD, ST8SIA2, ZBTB38, ZBTB48, CKAP2L, ARHGAP25, ALS2, ASGR1, LRRC4C, ARAP2, LPP, COA6, COX20, CLDN3, LYVE1, FTL, CACHD1, IFIT3, CTNND1, IDE, CCL8, ASTN2, STXBP5L, TMC6, ESR1, COL5A1, SCFD2, IFTAP, APOL6, TNIP2, SHISA2, CRYZ, ZNF410, MCFD2, LGALS3, ASB8, CD34, ADK, TMEM14A, UBC, CADM1, PLAUR, EPB41, ECM1, IRS1, RNF141, MGLL, NFE2L2, AGA, TUBA1C, GRIA2, PNRC1, ITSN2, ABLIM1, BLMH, NR2C2, NMNAT2, FEM1B, LRP2, CLXN, SPSB1, GLIS3, OSMR, CDKN2B, GOLIM4, TNFAIP2, GCNT1, XCL2, PACSIN2, RBMY1A1, HECA, OPA1, IGFBP3, SEC63, LIFR, PLPP2, ADO, FOXQ1, TTC33, ALDH3A1, TIAM2, EEFSEC, CR1L, AOPEP, APIP, TMEM179, SCUBE3, KCNH3, APPBP2, PPP2R5E, TERF2, TRAM2, B4GALNT1, CASP6, MCOLN2, RAB24, SUMO2, SCYL3, FRK, MED29, TTC9, MAN1A1, ZDHHC20, LYPD6B, DNPH1, H1-2, CDH5, ZYX, KIF26B, CREG1, GALR1, NOAZFP, SKOR1, TSPAN3, ZSCAN12, TTLL1, AGO1, EMSY, CWH43, NSG1, CDKN3, ETV6, GABRP, MACIR, RHOA, ABCA4, CDK19, PCTP, SLC25A30, GOLPH3L, CNTNAP5, SOAT1, YWHAG, RALGPS2, MTFP1, EMC2, MAFF, FMNL2, ACO1, BFSP2, FCHSD2, LRRK1, ABCC12, MARCHF7, DDC, TMEM108, MAP3K9, ANK3, MACF1, ZC3HAV1, ADGB, RREB1, DAAM2, KLF4, SCPEP1, KCTD17, PSPC1, C5orf24, ZNF516, PDIA4, FNDC3B, DLGAP5, CDC42EP3, SFXN5, TPM1, ABHD2, DGKZ, RPS6, ADAM22, DTHD1, PTGS1, CD274, SMAD3, MAOA, E2F6, SQSTM1, MPEG1, PAPSS1, SAMD5, TGFB2, FETUB, SLC35H1, GPCPD1, ETNPPL, DUSP5, CNTN1, BTBD3, CCNT2, RAF1, TSC2, DCN, HACE1, RETREG1, CITED2, IZUMO1, SLC30A10, NHSL1, PAWR, DIP2A, ADCY1, GCFC2, TMEM117, SLC7A5, SQOR, CD3G, GADD45G, WDSUB1, TPD52L1, CEP20, TOM1, SRA1, EEF1A2, SIPA1L2, FOXD1, DENND4C, MAMDC2, SLC66A3, HMOX1, RGS3, PARD6G, TMPRSS6, CHPF2, APOOL, UBE2Z, IKBKG, CEP70, B3GALNT2, TBC1D14, RBFOX2, SMCO1, GDI2, TXNRD1, PLEKHA3, MESD, MLN, BTG1, LRCH1, KIR3DL2, SLC39A10, CLCN1, COQ8A, GZF1, CLTC, GBA1, KCNJ2, AP5Z1, LHX2, KLHL31, CYRIB, ACAP2, RAB31, FTH1, EGLN3, ZBTB20, FLACC1, PPP4R1, KCNF1, RASSF6, GDNF, PMS1, TESPA1, CILK1, STAT1, ENAH, PLEKHG6, PPP4R2, ZBTB46, ZNF148, HBP1, BMP4, PAIP1, NEUROD4, IDS, AKTIP, CAVIN2, TRIM9, L3MBTL3, SETD7, PREX2, KCNAB1, CBX4, HFE, S1PR2, AACS, GYPC, MDM2, TRAFD1, CDK17, GRN, AMBP, GCLC, IGF1, SIAH2, GRID1, CELF2, SPATS2, LEMD3, LRFN3, SERPINA12, NFE2L1, PAPPA, GRPR, TBXAS1, TCEANC, RTP4, TCF4, LAMC1, PTP4A1, GRK5, PTCD1, TBC1D23, TRPM8, LRMDA, ADAMTS6, AZIN1, RORB, WDR75, ATL2, ITPR2, PRAG1, LRRC75B, MAPK8, NR2F2, UBE3D, SLC67A2, CAT, UTRN, BLVRB, ABCB6, ZDHHC17, DUSP1, SIK3, OR9A4, PXDC1, SASH1, FAT4, TBC1D22A, ADAM23, RBKS, ETS2, GRB14, RC3H1, ASB2, TOMM20, GAS1, CAPN7, PTGR1, DAPP1, CLEC1A, MUC20, ANGEL1, ZNF706, TCF7L2, AUTS2, GPT2, SEC24D, GJA1, SLC7A11, MAF, MAP3K1, PACC1, EXD1, LMO7, RAB33A, PLA2G4A, SCML4, FGD3, AIP, ABI1, COL25A1, PAH, GTF2A1, ENTPD5, PRDX6, NEK1, EPS8L3, SIM1, YES1, OAT, YAE1, PPP2R5A, TTLL11, IL15, WNT5A, CDS2, SLC20A2, ITGA8, LRP8, TMTC3, POGK, EEA1, ESD, MRC2, SNX13, TWIST1, PLAAT1, RXRA, CDH6, EXPH5, PELI2, PRKCD, NUDT13, CEP85, ATP5MC3, ABCC2, SOCS5, ZWINT, TFPI, FANCL, YIPF5, KAT5, MIMS2, CCL1, MDFIC, CACNA2D3, KIF1B, CREM, KCNN1, OSBPL3, APOBEC3H, CALHM4, SOCS3, SEMA3E, PIK3CB, ABCC1, AK5, EHF, TMEM174, RCAN2, CYP39A1, KLHDC8A, MAST2, RUNX1, TINAG, DNASE1L3, IRAK1, CEP290, EYA1, KITLG, RESF1, DLGAP1, F3, COL1A2, CBX6, MBP, HEPH, PTPRM, TMSB15B, ATXN1, KCTD20, NIN, FAM135B, SPMIP3, COMMD9, ADGRL2, ATP8B4, CLN5, C3orf80, ZFAND2B, ILDR1, TSKU, PLEK, FGF23, ZNF746, TATDN3, RANBP6, INPP4B, PTGS2, CYP1B1, SCYL1, EXOC2, MID1IP1, CD302, POMP, LTO1, MATN2, RBM27, C2orf80, BAX, MICU1, RASSF8, KTN1, ZNF652, PHLDA1, RNF216, PITPNM1, ARK2C, ZNF143, MMP7, ALX1, AKAP11, BCAR3, E2F2, DPYD, HAPSTR1, SMC5, FAM53B, COLEC12, TTC36, NR1D2, DENND5A, INHBB, IRF1, ANKRD46, ZMAT4, SIK2, PCLO, ACTN4, RIDA, RAB10, CLHC1, ABCC4, DHX57, UBE2V2, CDH9, IDH1, KLF12, TNC, DUSP4, ATP1B1, SPCS3, MAGI3, CPT1A, CES1, PEX2, ZFAND5, PLEKHF2, PTTG1IP, ADRM1, VASN, MAPKAP1, ELOVL1, S1PR3, DOK1, CD9, DSC3, PIK3CD, P4HA1, COL4A1, APOO, PRR13, IGLL5, NQO1, TMEM217, VPREB1, ST7, COL8A1, ROCK2, MRTFA, NALCN, LCP1, BMP6, ARHGEF28, CCDC91, IGF2BP2, GLI2, SGO2, OSCAR, RPL10A, ALPK2, ITGB2, SCRN2, ST8SIA4, EHBP1, IER5L, CATSPER1, ATG16L2, IRF2BPL, CEP68, FOXA2, NFATC1, PRELID3A, SZT2, RBM38, ADGRL4, GALK2, FGF7, MID1, ERC2, BABAM2, PAM, GORAB, ARHGDIB, TNFRSF1A, DUSP22, RBM47, GATD1, LHFPL2, CILP2, C6, SH3RF2, DLX2, ABHD5, CAMK2D, TMEM64, ZNF438, DTX4, FNTA, SLC4A4, WASF1, SMNDC1, REV3L, TKT, DCUN1D2, SPINK2, ALG10B, VSTM4, STC2, IRF2BP2, FYN, BCL2L14, CRIM1, IRAG2, FAM43A, CDC42BPA, RUSF1, DDR2, SRC, ADAT2, ALDOA, CHAF1B, MEGF11, KLHL21, EFCC1, IPMK, STARD13, ENC1, NDUFB3, NUAK1, SIM2, WAPL, CR2, ANKRD7, FLVCR1, GIPC2, WDR81, RABL2A, GPC5, UBR5, RAB3GAP1, KNSTRN, PRDX1, LAMA4, COQ7, TMEM44, NR1D1, TBC1D12, VPS13A, NCOR2, AOX1, BRI3BP, TMTC4, SUSD1, PLK3, HEXA, CTSC, MRPL57, SH3BP5, PFDN1, VCAN, GPC6, LRRC49, UBL3, BMPR1A, USP42, LRRN2, NUBPL, COIL, RNF139, NPEPPS, DENND4A, OASL, SCEL, LPL, SAMD4A, MVP, ZBTB8B, SARAF, ERCC4, CPPED1, UBE2D2, CALHM5, RASA4, WDR91, FCSK, KIAA1217, FRRS1, RABGGTB, GPR85, POU2F1, PTGIR, HINT3, CAP2, SEMA6D, PPP1R3A, NIPAL2, CDADC1, WASHC3, GSTA3, MRPL14, ZSCAN2, SEMA6A, GRIP2, GSTA4, RCC2, CTSB, ABCA12, PHC3, TSPAN17, AKR1D1, TMEM63A, ACACB, ANKRD16, PPIF, SORCS3, RBMS3, IFT27, TRIB1, SYNC, ZC3H11A, SLC48A1, MYO16, BTC, RD3, MCUB, MYCBP2, DAB2IP, EDNRB, METTL9, B3GNT2, SLC41A2, EIF3H, USPL1, RBM14-RBM4, CABIN1, CA2, NIT2, VMP1, CTNNA1, XXYLT1, AKT3, IPCEF1, CARF, CDH2, PPP1R37, NCOA7, SRRM1, CHSY1, CHRM3, TMEFF1, GSAP, ZZEF1, SOD1, SPEN, OIT3, BMP8A, TXLNB, SPP2, HPD, ANXA1, SNX18, FKBPL, KCNH5, PTX3, NLN, PLN, TNIP1, BBS9, MT2A, ARHGAP5, ARFGAP3, SPRED1, MYH9, TAX1BP1, MAT2B, KCNV1, SIX4, PPP1R12B, B3GNT5, MGST2, CCT8L2, YPEL5, SLC16A9, DYNLRB2, AHR, ZNF208, PLEKHF1, FRMD8, OSBPL8, HERC3, MPDZ, ANP32A, BRD10, FAM13C, PLXNA2, SDCCAG8, CBR3, SCARA5, MRPL13, TACC1, SWT1, NETO2, SLC25A35, DAP, UBE2E2, ZNF761, GTF2H1, RNF213, LNX1, TUBE1, PIEZO1, DIRAS2, FDFT1, CD164, SHLD1, SLC2A1, OLA1, MLYCD, PPP1R15B, S1PR1, CWC27, EIF4E3, GTF2E2, ETS1, SULF1, FAM120A, TUBA3E, ENPP5, GCLM, DIPK1A, RND3, BLTP3B, TANC1, LPIN1, DHX40, NPNT, FAM241A, PRKAA1, ZBTB18, ADGRB3, TBCE, NAV1, SLC1A4, PBX1, GSTM2, KATNIP, CACNA1E, SYT10, PDC, SORCS1, NRG3, PFKP, MSANTD3, RABEP1, PKIG, PCNT, FBXO33, SSC4D, TMEM242, RICTOR, GIN1, XPOT, ABHD4, TXNDC11, ADD3, PAK6, PIP4P2, SPRY3, GRB10, CWC25, PGD, MTMR12, ARID1B, RLIG1, ATL3, SRXN1, TLK1, TSPAN2, EMP2, MEGF9, KAT6B, STON2, MRPS18A, CEBPB, FOXK1, SERAC1, COPG1, SERTAD3, ONECUT3, KIF2A, CDKN1A, BACH2, AMPD3, SLC22A16, ZNF519, RPS15A, ATF1, STK3, CHPT1, SPAG6, CGRRF1, DENND2B, STK10, PCDH9, NR1I2, ZDHHC19, PTPRK, PPM1D, ITPRIP, CDH8, SLC30A4, SLPI, CSTB, TLE4, EFR3A, ILDR2, MAN2A1, IGFBP7, ADAMTSL4, KCTD11, KIF3C, HABP2, PSMD6, SYNJ2, CST6, FN1, BUD31, RMDN2, ADCY8, PRKAR2B, RSPO2, POLR2J, SPHK2, CHST15, LBH, PPDPF, KLF6, MB21D2, HIPK2, ZNF365, SENP5, ATRNL1, KCNA4, NR3C1, CDH11, MGMT, FZD6, MRPL33, EEIG1, TCFL5, CRELD1, NSD1, NOL3, PTGR2, ASB3, ATG5, KCMF1, LYPLAL1, DHX35, ALOX5AP, ENPP6, TNFAIP3, BCL2L11, PI15, CTSO, AKR1E2, UBE4A, ASF1A, AKAP6, SSR3, ABHD12, CUTC, SSPN, LRP12, KIFAP3, STRBP, TUBB3, KDELR2, SHROOM3, MMADHC, CLDND2, LILRB4, PDGFC, ARHGAP32, CSMD3, KREMEN1, HIBADH, ANKRD44, CORO7, SLC35F3, PRRT1, PI4K2A, USP20, POU4F1, SFMBT2
Column: DataSheet1.xlsx-TF_direct_targets_all_genes-Unnamed_11
Caption: Click here for additional data file

Genes (1152): KCNT2, PIM1, NOS2, MYADM, BCL2A1, SPSB1, NGF, UXS1, CCND2, NQO1, ZNRD2, PLCD1, NCOA7, FBXW11, TMEM102, GCH1, CCND1, DYRK2, GNAI2, TBC1D12, NRXN2, SMPD1, SH3BGRL, APOD, CXCL5, MMP9, AGR2, CD63, ZNF706, IRF2BP2, KRT3, MYO1G, RBM23, UBB, CALD1, STX1A, VPS53, CD209, RBM17, SPECC1, LEF1, PARK7, TBC1D10A, PTGES, SEMA4C, NAV2, AFP, NIBAN1, PABPC1, BACE1, TFCP2, TNC, MYLK, TLE1, BRCA2, REV3L, CYB5A, PPP1R15B, GSDMD, AGT, RDH5, GADD45B, MTHFD2L, TLCD1, TJP3, ZNF101, ALPK1, OLR1, ITGB8, PANX1, PTPN13, NXT2, SERPINB8, POLR1F, S100A10, IL15, AGER, UCP2, KLF5, IL2RA, HMGXB4, PIK3AP1, GCLM, DIAPH2, BLNK, BGN, SNAP25, AHCTF1, PTGDS, HMOX1, CYFIP1, UPF3B, CD80, RBM24, BDKRB1, STX4, DDA1, FLOT2, PLEKHG2, NFKBIE, KCNS3, RFX2, SHC3, PARD6B, RHOG, NR3C1, FAS, CSF3, NFATC2IP, ATP9A, BTBD19, CSF2, ALOX12B, BAIAP2L2, MARCKS, ACSS1, FAM222A, ZBTB1, CSAD, IL1A, MID1IP1, ARF1, SLC48A1, ALOX5, PNKD, APOC3, PTK6, SLPI, KDM6B, RNF126, PARP4, KRT5, GCLC, SYNPO, SOX13, FGF8, IGF2BP1, SMG1, AGO2, APLF, USP54, TIMM17B, CD38, LTF, DENND4A, ZFX, GSTP1, COX4I1, ZMIZ2, KIF26A, TTC23L, NSFL1C, ZFHX2, HAVCR1, UPK1B, CCR5, HMGN1, RND1, IL17A, IL10, CD48, PTTG1IP, SNAI1, SMPD2, VRK1, ARHGEF40, NR4A1, TPD52, PPP5C, CDC14B, TRIM69, EGFR, FFAR2, PPP1R14B, CFB, SDCBP, HSP90AA1, SPX, ZNRF1, NDUFB7, PHLDB1, DENND2B, RAG1, ADRA2B, STING1, KRT18, CYBA, RHCG, GLRX, PYCARD, PSMB9, PFKP, C1S, ICAM1, NBL1, SLC16A1, PSME1, STAT5A, ATXN2L, CD44, SRCAP, AMOTL2, CREB1, CD69, CCDC174, BNIP3, LENG9, S100A6, DRC10, PIK3C2B, ERF, TRIM44, RAPH1, GCNT3, BHLHE40, SNAPC1, NAMPT, PDCD2L, TNFSF10, DENND3, MUC1, VMA22, CDH23, TNFRSF10B, DTX2, PTPN1, ASS1, CASP10, RUFY1, HLA-B, IL17F, DPYD, PTEN, CXXC5, ARHGAP27, RHOF, WT1, ASB6, RPH3AL, GNRH2, TNIP3, TMBIM4, TNIP1, ZFP36L1, SLC7A2, F3, RIPK2, GPBP1, CXCL8, APBB2, BIRC3, ZBTB14, MLLT6, PTPN2, PIK3CA, EGR1, CLIC4, BCAT1, IL6, LTA, UTRN, COQ8A, CDK6, TFPI2, BFSP1, IKBKB, AGTRAP, DUSP6, LGALS1, AP1S3, TRAPPC10, S100A3, NLRP2, TP53, TMEM243, DIO2, B4GALT5, TCF7L2, GTF2E1, DNASE1L2, KCNMA1, OLA1, NEO1, TXNRD1, BCAR1, SERPINE1, SERPINE2, PQBP1, AQP4, PENK, ADH1A, REPIN1, TPMT, ERBB2, S100A4, CCDC97, NFKBIZ, PAX8, HSPA1L, CTSS, UPP1, VEZF1, COTL1, BAX, ZNF436, TMEM52B, PBX2, SDC4, CD34, TSPAN15, MDK, SLC2A6, APOE, WNT10B, SULT1C4, TGM1, PTS, FASTKD5, IL12A, CSRP2, HSPA1A, DHX9, ARID2, WDR7, SMURF1, CYTH4, KMT2E, IFI44L, EHBP1, MED15, GRAMD1A, CYP19A1, RPS27A, TNFAIP2, NDUFV2, DDX47, MCM7, TPPP3, IL27, CXCL11, CKS1B, WDR11, TFE3, HOXA3, SH3BP4, LTBP4, GPR108, KLHL5, MITD1, H3-3B, GRK5, CD70, MKLN1, ZNF33B, BDKRB2, WDR45B, KITLG, NTRK3, TRPC1, SERPINB1, FASLG, MEAK7, CIDEA, TWIST1, PLAU, EDN1, PLCE1, PHLPP2, CPD, UMPS, TPCN1, PARD3, S100A13, DLG4, SLC5A2, KCNJ15, CCL2, PRKACA, LIPG, TREM1, PJA2, TPBG, ZFHX3, DICER1, VCAM1, PTPN12, CD3G, PATL1, DUSP5, NBEAL1, NEK6, SLC3A2, IFT20, BNIP1, XIAP, TCF19, PFDN4, PRKCH, BACH1, DUSP10, KLF4, HIVEP2, LBR, POLR2A, LTB, PSD3, NCAM1, SIX5, CCL5, ATG13, SYS1, TLL1, NR4A2, RAB3IP, TSKU, SERPINH1, PDYN, HSD17B8, CCL28, SCNN1A, NFKBIA, CHST15, TACR1, SOD2, CD274, S100A2, LCN2, TRIOBP, INHBE, CFAP52, PSMA2, ELF3, SENP3, BCL9L, HBE1, UBQLN4, KISS1, ST6GAL1, ATP1A2, PRMT1, CYP27B1, RTEL1, EPHA1, TMBIM1, IRF7, G3BP1, WDR89, PTX3, RAB30, SLFN12, ZCCHC8, NAV1, IZUMO1, TFG, NXT1, CTSL, TNFAIP1, ENO2, NDE1, UGGT1, TXNL1, NFAT5, PGK1, SYNGR2, MLLT11, DUSP3, NANS, IKBKE, SQSTM1, CCL20, PSME2, BABAM2, RMDN1, SP7, CCL22, CXCR2, TLR2, NFKB1, TRIM47, G6PD, PPP6R3, USP43, DHRS7B, CYP3A5, IRF1, TRIP4, ZNF33A, IL4I1, PTGS2, SLC11A2, RB1CC1, ARFRP1, STAT6, TP63, HLA-G, PWWP2A, SLC31A1, PCDH1, CDC37, TCN2, NUMB, MAP4K1, ZNF823, VEGFC, ARL5B, CLDN4, SHC1, PTMA, ABCC6, TMTC2, ARL4A, PDCD5, CCND3, CD59, PRF1, CR2, STX11, RBBP4, SELE, AICDA, MADCAM1, PTGIS, IL9, ICOS, EMC8, B2M, RELA, DSTN, USP49, GALT, GNAL, PRPF39, SUPV3L1, CYB561D2, HELLS, PGLYRP1, CXCL6, PRKAA1, MYB, ABCG8, IRF2, YY1, COLEC10, PAN2, PLA2G4A, LARP6, ANKLE2, NFE2L2, BMP2, FKBP15, RIPOR1, ALCAM, TNFSF15, CCL1, FSTL3, INHBA, SOD1, ABTB2, CDK12, RASA2, DCTN4, ZBTB25, PDE6D, SLC6A6, TIFA, FOXK1, TSNARE1, CD83, TRAF1, LRG1, TRIM31, EHD2, IFNG, HNF1A, PDE4D, SCRN2, CD74, ALOX12, ZNF467, PTGIR, TRIM55, CDC42EP5, NFKBIB, CLDN16, MT3, MAP7, GATA3, RCHY1, ABI1, PTP4A2, MCUR1, TRIM15, MID2, NPRL2, PLEKHG6, SLC2A5, CEACAM1, TNFRSF1B, FOSL1, MMD, TSPAN14, SPPL2A, ZBED3, CLIC1, CAPNS1, ZDHHC24, SRRT, IGFBP2, ARL14EP, CTSB, CCDC107, SACK1G, ECT2, RASSF9, SH2D3A, F8, PAPPA, FOXP4, PTAFR, NRCAM, BBC3, RACK1, GRM2, SIX4, SNUPN, CYP2E1, CFLAR, SPATA19, RBKS, ARID1A, CFL2, C2CD4A, ASAP1, PHLDB2, RPS2, IL15RA, HCST, FAM111A, JUN, NFKBID, FOSL2, TNFRSF4, BRI3BP, MYOZ1, GCNT1, RPS28, GRIN1, LAMB2, PLEKHH2, GRK3, DEFB4A, BIRC2, SLC34A2, FN1, ZBTB10, APP, FECH, COQ8B, CBR3, PSEN1, AKAP13, BMP4, MED13, TBL1X, MUC2, FSCN1, CCDC25, NAB2, CYB561, GBP1, HPSE, CANT1, TAF1D, NHLRC2, SELENOS, RPL23A, SLITRK5, TFEC, IKZF3, FCHSD2, PLEKHG3, PIGR, PER1, GPR137, CHI3L1, ART1, GSN, DMP1, DPP4, EIF2AK3, TPM4, MRPS24, NOS1, RSRP1, PTGER4, OPRD1, THBS2, SUPT16H, SAR1B, TNFSF13, ECM2, LFNG, LGALS3, PPTC7, RFFL, EFEMP2, IL13, INTS6L, ESPL1, APOBEC2, FCER2, PFN1, TNFAIP3, FBXO46, IER3, AP4M1, CCL17, MAFF, PRCP, PRL, BMI1, RAB11FIP5, SMCHD1, LYRM4, SELP, ITGB2, DCTPP1, IL18R1, C3, PPIL6, ZNF366, MAP2K3, SLC30A7, TP53I3, CBX5, MZF1, PHLDA1, CREB3, SIAH1, FCHO1, BTG3, SPAG9, CCNL1, C2, NDUFA7, CXCL9, DHPS, TPRA1, ABCB9, CARD14, CS, AKR1B1, IL1B, VIM, ACHE, SKP2, PPP1R15A, SLC25A37, SRC, GRIN2A, MIDEAS, DCLRE1A, STAT1, IL32, DOCK10, IL1RN, EPS8, MYC, SLC41A2, TINAG, TSG101, PLXNB2, PDE7A, PLLP, ASB9, TESK2, PRRT2, SLC25A12, SUB1, IL12B, TMEM50A, BCL2, SERPINA3, F11R, FCGRT, ITIH2, HYPK, CD40, GABPB1, UNC13D, CD55, PAFAH2, TGM2, CA13, RCAN1, MARF1, BCL2L11, STRA6, OPN1SW, CHD2, GZMB, ANXA7, GJB1, B3GAT3, NDST1, MBP, KCNN2, HSD11B2, MAFG, HNRNPF, ABCB4, CCDC57, ZBBX, CDKN1A, DNAJB6, DDR1, JMY, LZIC, NMNAT1, STX8, EPO, RBM47, RFX5, SEC24A, CASP4, IFIH1, BDNF, FARS2, MANBAL, IL2, ATG16L2, PDGFRA, REL, HLA-A, SLC8B1, CLTA, NNMT, RDH16, STK40, BCL3, HES1, TOM1, HAS1, ART4, CYP7B1, E2F3, FTH1, PIGF, PRDM1, IGSF3, IL11, TRAF4, TLR9, ENO1, KLK10, MX1, TFF3, FABP6, SS18, UGP2, NBN, GRN, PDLIM7, LMNA, PDE10A, VHL, ALDH3A1, ST3GAL1, MISP, ITPRIP, PCSK2, PLK3, TRAPPC3, TPT1, PLPP6, RUSC1, C1QTNF6, EFHC2, METTL2B, TERT, BIN3, NCOA4, NOD2, ABCA1, CALCB, SNCAIP, GPRC5A, UBE2M, TAP1, SP3, ABCG5, CD86, EIF4A2, TPM1, KRT6B, AZIN1, POMC, TRAF2, CCL11, ATR, OXTR, RAB27A, SRCIN1, TNFRSF9, RAMAC, CCL23, FOS, NT5M, STAT5B, ESCO2, NOX1, CYTH1, MAML2, ARL6IP5, LAMB3, TICAM1, KLK3, FAM234A, DUSP1, FLNA, TAF4B, TAPBP, NIPA1, HBZ, AKR1C1, WWC1, TEF, ADORA1, RAB21, MMP3, NOCT, HAMP, AMH, SLC25A45, CHDH, P2RY6, RARRES1, WRAP53, CCDC124, IDO1, YJU2, INO80C, ENO3, PDGFB, IFNB1, CEBPD, CDC42EP4, CPLX2, PI3, ZHX2, NR4A3, GEM, IL23A, ZNF438, THAP6, TNFSF13B, MASTL, MTHFR, ST8SIA1, STK39, CLDN2, LBP, SF3B1, MMP1, SYT2, RAPGEF3, TRIM25, LYZ, SKIL, GAD1, SPP1, UGT1A6, PRKCD, DNAH7, LDLR, STX10, IRF4, OPRM1, SPI1, HMGCS1, SRGN, ADAM19, CDX1, KCNK5, SWAP70, MAP3K11, ANGPT1, NINJ1, HDGF, PLA2G4C, WDR31, HGF, ERVW-1, DUSP22, NEU1, ITSN2, SENP2, NEK8, PAWR, NRG1, SOX9, SRGAP1, CSF1, ADGRG1, ENG, FCGBP, MGLL, THOC1, KTN1, CCL19, RBM14, ARNT2, MUC17, SLC49A4, NFIC, ZFP91, BTK, CCNG1, FRMD4A, MID1, RNASE4, HNF4A, CXCL3, AHNAK, APOBEC3A, AP2A1, RILPL2, GLI1, SLC9A8, SULT2B1, ERI2, KLF3, GALNT18, SECISBP2, APOBEC3B, ANKRD9, KRT15, AMACR, AP2B1, C4BPA, IER2, CXCL1, DPP3, JUNB, LRRIQ1, KLF10, RNF19A, HSPG2, LSR, SLC29A1, MTMR2, ZC3H12A, ST7, BICDL1, HIF1A, TFF1, TAF1B, IER5, ASPH, CXCR5, PTHLH, RELB, CXCL2, UNKL, MAPK14, UBOX5, ATOX1, ABCB1, PGR, CACHD1, F2RL3, SERPINA1, UGT2A3, SPATA2L, RNF31, CAV1, CCL4, DTX4, GFRA1, TRIM8, AR, ARHGEF2, RALY, BLOC1S1, G6PC1, BCL2L1, ST6GALNAC1, BOD1, CXCL10, KLHL21, TNF, QKI, EBI3, MYH9, ORM1, IL7, ANKRD28, UQCRC2, IGFBP1, LPXN, KDM2A, ABR, GPX4, GRB7, IFNAR2, PDZD2, WWP1, COL1A2, GUCY1A2, PARP1, SLC39A10, MAP3K8, STARD3NL, NUB1, NDP, CD40LG, GGT1, RFTN1, PLEC, ARL14, PRRG4, CCR7, RARG, FASTKD4, PCMTD1, NFKB2, TF, SYT1, LPGAT1, LHFPL2, ITGBL1, NPY1R, ITGB1, SLC36A4, CLCF1, SLC7A5, UBN2, PRKAB2, ABHD2, THBS1, BCAR3, CRP, UBE2Z, ZNF574, SLC16A5, PPIF, RAG2, TANK, CXCR1, CDK17, TBL1XR1, ETS2
Column: DataSheet1.xlsx-TF_direct_targets_all_genes-Unnamed_12
Caption: Click here for additional data file

Genes (1051): ACTN2, STARD5, TRIM36, TAF4B, SLCO4C1, PIP5K1A, PLCXD2, EEF1E1, CA13, CNOT6, GULP1, CARD9, LALBA, EHHADH, PRMT6, LGALS8, CITED4, ODC1, POLR1G, DNAJC16, DCPH1, TPT1, KIAA1191, PARP8, CLCC1, MYL4, FBXL20, IGSF9, SOCS3, ZNF366, PRPF31, REXO2, P3H2, CEBPD, RPRD2, APOBR, MAFF, PDE9A, LARP4, FN3K, GOLGA7, RAB5A, TMEM177, CUTA, SMC6, RALBP1, PERP, ACKR3, RCAN3, NUDT7, NGEF, VPS26C, IL18R1, METTL1, ANKRD22, SMC4, SPEF2, TNFRSF11A, MAVS, DCLK1, EML1, IFNLR1, PLEKHF2, TGM1, CYP1B1, CRACR2B, ADAMTSL3, ZNF354A, CP, AGMO, RNASEL, SNX3, ZNF93, DPM3, ANKRD10, SHISA4, STK24, RARS2, ERBIN, BSDC1, PRLR, DRAM2, CORO2A, TRAM2, FAM241A, IL17RE, POLR1H, CCT5, MLXIP, KBTBD13, BANP, SERPINB5, FAM156A, ANKLE2, PSME2, RAB25, SIPA1L3, PNRC1, ELOC, ZC3HC1, TMEM184A, TNNC1, REXO4, MRPL30, EAF2, GPR55, TRABD, PER3, PUM3, COMMD9, UBXN7, SLC31A2, ABHD11, OTOP1, PLCL1, MITD1, CCM2, ENPP3, CLDN8, CREB3, NOP53, SAA1, SPTLC2, EPHA8, CR1L, GPRIN3, PRELID2, MUC1, TEAD4, ARHGEF16, SERPINE1, MDGA2, UBASH3B, BOD1L1, NAMPT, OXNAD1, ECHDC3, SYTL1, HTRA2, RASSF4, CC2D1A, CHDH, STAC2, CNDP2, GTF2H4, SLC25A29, RBM25, TMBIM6, CNGA4, CISH, EIF2AK2, ICA1, DCAF4, FPGS, STAT5A, ATG16L1, HR, SLC30A2, PANX3, ZSCAN18, IKZF2, CLPX, GNA14, TMED5, GALNT3, CAPSL, DMAC1, ELOVL1, BTN2A2, FBXO33, FITM2, ECM2, COX5A, HGD, KLHDC7A, USPL1, NOD1, RGP1, TNFSF15, WHR1, BMF, IL36R, SH2B2, ATP2C1, NIPAL2, RABGEF1, LPO, SLC27A1, MIMS2, THBD, NEU2, PLET1, SLC7A11, PFKFB2, PTAFR, RETREG1, CREB5, NUMB, C1orf116, WWOX, H4C16, SLC35A3, COL16A1, ZNF652, RAB3IP, RIPK1, PALS1, MDM2, DDX39B, LACC1, ITPKA, LARGE2, RRP15, PLPBP, INTS4, SERTAD4, SOCS2, MDFIC, GM2A, CMTM5, UBE2G2, ARPC1B, ALDH3B1, HNRNPH1, ARF6, ATG9A, CCNB2, RAPGEF3, CAST, KHSRP, POLD3, SEMA3E, SLC5A5, SYTL4, SLC38A7, CNP, RAP1B, RNF141, RGS14, ASPNAT, ARHGEF10L, ATMIN, HSD17B7, LYZL4, SHB, TMTC2, PKN1, ARHGEF38, TBC1D5, PANK3, ARID5A, GBP5, IL13RA2, ZNF706, KDSR, STRADA, PROM2, MBD5, OLAH, PSMC2, SEMA6A, KLK3, GBP2, CTSC, NISCH, TCN2, TTC22, PARP14, RBM27, CD72, EXOC7, AKAP10, TNIK, SELENOP, SACK1A, ISCA2, ERGIC1, NDUFS4, DNAJC6, HOPX, WDSUB1, COMMD7, SAT1, ANKK1, TMPRSS13, DSG2, C11orf52, SLC7A4, DBP, HSPBP1, P2RX7, ESF1, OIT3, PRMT1, WFDC3, ELP5, SLC25A42, NOC4L, DHRS13, ZNF703, NUPR1, FEM1C, STING1, EXTL1, CD14, TRAF6, RPAIN, SOD1, RASEF, CD2AP, SLC44A3, CYP4F11, SMAD5, PPM1K, MAP3K6, IKZF5, RALY, PPP1R15B, TRIM6, CEPT1, ACAT1, TLR3, SLC67A2, RHOC, SLC16A14, EXPH5, LRRC49, CZIB, ST3GAL3, POLG2, CYB561, STAP2, RPS3, NPAS2, PYCARD, LYPLA2, PAPOLA, ZNF395, C9orf152, LDLRAD3, PIK3C2G, BRME1, SFTPD, TLR4, VTA1, LMO4, PDZK1IP1, DDX52, TCEANC2, FLVCR1, PLEKHG6, TBC1D13, ALDH9A1, CPSF2, SLC39A8, NOS1AP, TRIP11, LPGAT1, PZP, MOB3C, GPR180, NEK7, AFTPH, POC5, WIPF1, GRK1, PLSCR2, ZFP36L1, XK, PLSCR1, IGSF5, ITGA1, SNRNP27, AASDHPPT, IFT80, ALDOC, TMEM168, HMOX2, LYN, NUP88, TIMM44, GRHL2, GPR137, ARHGAP8, SLC38A10, IL15, SERPINB6, VPS72, ADIPOR2, C11orf24, RNF31, ZYX, IL34, EMP1, CALM3, CSTF3, RORC, PPP1R3B, PNPO, SERPINA11, ZBP1, CAMTA1, ZBTB10, YARS1, PRAMEF8, IL15RA, FAM20A, DOK4, FLNB, GPM6B, TUBA4A, MAPK4, PRODH, CRPPA, CYP39A1, C1QA, TSKU, AIG1, PELO, CLCA2, GRAMD1B, ABHD17B, CMTM6, IPO11, BIRC3, KCNK6, SLCO2A1, IER3, CCDC74A, CRIP2, CDKN1A, TRIP10, SPTY2D1, SLC5A6, SPPL2A, HSPA13, STXBP6, ASAH1, PHETA2, CCNL1, MVB12B, S100PBP, ADCK1, ANKZF1, CLTC, VSTM5, PLK2, SPTLC3, CDHR1, DENND6B, PLEKHA6, PIGR, TMEM109, ACADSB, PCCB, YARS2, SEMA3C, STAT3, RAPGEF2, STX18, SOCS1, HEXIM1, ZNF112, MRPL22, PDIK1L, RASGRP1, GSDMC, TNFRSF19, ZFP28, UPK2, CEACAM20, C2CD3, SELENBP1, ATF4, PHYHD1, ST6GALNAC3, MED18, MOS, OR10G2, IFNAR2, BARD1, PILRB, RSRC2, WDR11, KLF6, SHQ1, GDF5, TFAP2C, CBLC, PLA2G4A, CTSH, ATP6V1B2, EDN2, TXLNB, FYB1, TXLNA, CHKA, DHX35, PPP2R5B, RIMOC1, CASP12, REEP5, ZNF180, NARS2, CASP4, TATDN2, ABHD14B, PIPOX, L3HYPDH, SNTB1, CNST, MR1, ARL1, TEAD1, NOD2, IGSF6, CLPTM1L, TMEM268, KLHL28, EIF5A, MON1A, CCDC59, LCP1, COL24A1, TALDO1, MSRB1, PTPN4, SLC22A5, METTL22, CLDN7, PPIL6, GABARAP, PMM2, ELF3, WFDC2, MFSD12, PRRC2C, ABRACL, ADAMTS6, HOOK2, ZFP36L2, PPME1, PLCB2, IL6R, TMOD3, HSCB, PSMB10, MYADM, DDX20, RIOK2, DNAJC2, ADAMTS5, RNF130, SLC50A1, FMO2, TMEM120A, PIK3R1, POGLUT3, NRP1, INTS11, GBP7, MIA2, STEAP4, CAPRIN2, MTF2, AUP1, SPINT1, CYP2F1, PTK2B, RHBDF1, PMP22, ATXN7L1, TNFAIP1, PSMD3, VPS13B, PAFAH2, ZNF317, CREBRF, TNKS2, NBR1, TAB3, IRF1, TULP3, CALML3, ALDH3A2, RESF1, UAP1L1, DHX58, LPP, RLIM, SECTM1, AP1G1, USP38, SND1, STXBP3, UCP3, RGMB, ARHGAP11A, ADHFE1, TNFSF8, IFT43, SLC1A6, TCAF2, ZNF598, MLYCD, SKI, HERC3, GBP3, PPARD, FAM167B, OLFM4, METTL13, PICALM, CCL2, STOX2, NAIP, SNAP23, C8orf48, EHD1, FES, PYGB, HSD3B7, IPO5, ZNG1A, SPARC, NAGK, EXOSC6, OPLAH, CPSF4L, USP25, NFIB, CLASP2, COQ8A, CNOT4, FASTK, STK11, JKAMP, SYNE4, PCF11, PCDH1, OSBPL1A, LIMS1, IFI35, ZNF565, SYNCRIP, LCN2, LAMTOR2, SLC25A30, IBTK, CYB5B, LBP, TRNT1, PIK3CB, DNAAF3, ZNF595, NRROS, PBK, RPL7L1, PIR, NPC2, MOCS2, ZNF43, MBD2, ACOT1, GBP6, VXN, SYPL1, OPRPN, MFGE8, PCTP, ARHGAP32, TRIM15, N4BP2, CARD6, RMI2, BDH1, ORC3, IRGM, ATAD2, TREX1, POLG, RNASE1, GAB1, CAD, ID2, PHLDA1, ALDH18A1, HIBCH, SLC75A1, DPH3, KATNB1, ZNF324, UGDH, NNT, FAT4, TSPYL1, PGLYRP1, ELOVL6, DPF3, PARP16, AARS1, INPP4B, SASH1, POT1, NAV3, ST3GAL4, DEPTOR, PSMB8, FAF1, RTN4, UQCRC2, PDSS1, CSN1S1, TPD52L1, RSBN1, AJUBA, REPIN1, TKT, AQP9, PLEKHS1, PINX1, KLHL33, IKZF4, RRN3, VPS53, SMPD2, GFOD2, PRKAR2B, USB1, ARF3, GORASP2, LAMA4, POLR3A, SLC22A1, PROK1, HMGXB3, NDUFAF5, CCDC32, TFPT, RAB10, MSTO1, SLC9A4, MTMR10, IL18RAP, IL36G, SNF8, STAMBPL1, SIPA1L2, PI4KB, ARHGAP21, ATG10, GARRE1, PTPN2, PYM1, NLRX1, FAS, SLC37A1, ZBTB34, PRKCH, TMEM186, VARS1, PRAG1, STX16, MYD88, SFT2D2, ACCS, GMDS, LSM4, OSBPL7, AMIGO3, ZNF609, ATPSCKMT, ZBTB39, UPB1, ATRNL1, ZNF292, MAPK14, ASPN, HLA-A, FKBP11, TTPA, SLC6A18, FZD7, CTPS1, SLC2A9, CFAP100, MX2, IL18BP, FAM114A1, CIAO2A, CDK7, CACFD1, DXO, WAC, STC1, IFT20, TBC1D4, RAB5IF, DTNA, GPRC5C, SGK2, MUC15, H6PD, PLIN2, PDHA1, TCF3, IRF2, MLKL, EIF4EBP1, PSMD4, TMEM204, TPP2, STC2, C19orf25, RRAGA, IRF9, YIPF7, SF3B6, IVNS1ABP, CDC27, PPP1R12C, B3GALT5, INO80C, SNRNP35, IBA57, LTF, FERMT1, FGFBP1, HNRNPR, KLF9, NDUFV1, SUGCT, PEX16, SLC25A10, TSPAN8, ATP6V0A2, ZNF7, DCAF1, PIK3C2A, TMEM37, GTF2A2, KNTC1, BRPF1, ACADL, TRIM72, TOGARAM1, DGKA, BCL6, EHD4, TEFM, RBM47, CMYA5, NSD3, HDAC1, PLEKHM1, TRDMT1, RACK1, CDCP2, LRCH3, ORC4, SLC15A2, NFXL1, ACP3, PHETA1, CSN3, GTF2B, ACSS1, STK40, PAN2, CRIP3, KCNIP3, DPP6, DCAF12, MBNL2, OMD, TRAIP, LMNA, SLC41A2, TFAP4, SDCBP2, CLDN12, FAM168A, GGCT, CCDC122, GTF3C2, SLC5A1, SLC25A27, TMEM248, FCRLB, ZSCAN10, ZNF253, PTPRK, PDGFD, PLXNB1, SLC1A4, PINK1, HNRNPC, ALPK1, CAV2, CASP8, MS4A6A, CLIC4, ADGRF1, IQCK, S100A8, NR4A2, SLC5A12, BCLAF1, NUP153, SAMHD1, GDI2, ARHGAP28, CMC1, SHMT1, KYAT1, CSF2RB, KBTBD3, MTFP1, TMEM59, TBC1D8, SCD, DCP1A, LARP1, STAT1, OGN, SCG5, HDDC2, IL10RB, GMPPB, USP6NL, GPX1, TEX2, CPNE8, ARHGEF19, TLN1, XDH, SLC25A35, CX3CL1, STARD3, TACR3, THOC1, TRIM55, C9orf85, TARS1, SRD5A3, IGFALS, FRK, N4BP3, TRAF1, KCNJ8, GRHL3, VWA5A, INPP1, COX6C, GPR155, IL17RB, IL33, ARHGEF5, MED17, CDK5RAP1, ADIG, TMEM144, EFS, NAGA, POLI, ANK3, PCDH12, IPO8, TIAL1, ST6GALNAC1, SERTAD3, FEZ2, HEPHL1, CMTM8, GGPS1, CYP4A11, TBKBP1, LGALS12, ARL5B, DCPS, ITGB5, ATP8B1, DDX51, CPTP, RASSF9, PLEKHH3, SLC66A2, SEC61G, UBP1, ORAI1, PCGF5, KPNA1, RHBDL2, GSTA3, SLC35E4, NAA30, MYBL2, ACVR2B, MYRF, RWDD1, HMGCLL1, CRLS1, ARG1, ZDHHC7, MOB3B, FARSB, TUBA1C, PER1, TNC, AGAP1, NREP, LNPEP, RBMS1, ARIH1, R3HCC1L, CLK1, NMI, TRIB3, TSC22D4, LMBR1, CSN2, NWD1, TJP2, QNG1, ATF6, CBL, VGLL4, PHIP, ETV6, TMEM220, FUNDC2, RPTOR, ZNF48, STAT2, SBNO2, LIPK, EIF4E, ESRP2, FLT3LG, PLA2G2F, TIPE3, VAMP4, USP46, PCBP4, ZNF202, CD9, PHTF1, CHEK2, SYT8, PSMC6, NSUN4
Column: DataSheet1.xlsx-TF_direct_targets_all_genes-Unnamed_15
Caption: Click here for additional data file

Genes (14): ADAM23, DMP1, COMP, CCN2, RSPO3, ADAMTS18, SERPINI1, SERPIND1, TNFSF11, IL17A, COL19A1, CST9, MMP10, ANGPT1
Column: DataSheet1.xlsx-down_matrisome_genes_TF_pert-Downregulated_matrisome_genes_after_TF_pertrubation
Caption: Click here for additional data file

Genes (8): LAMC2, ECM2, MUC15, THPO, CHRD, MMP12, NTNG1, ADAMTS8
Column: DataSheet1.xlsx-down_matrisome_genes_TF_pert-Unnamed_1
Caption: Click here for additional data file

Genes (22): BMP8A, CCL4, IGSF10, TINAG, CXCL2, TNXB, IBSP, P4HTM, CCL3L3, HHIP, SERPINA11, LAMC2, SLIT1, CXCL10, THBS1, FGF4, IL1B, BMP10, IGFBP5, FBLN2, CXCL3, CCL24
Column: DataSheet1.xlsx-down_matrisome_genes_TF_pert-Unnamed_2
Caption: Click here for additional data file

Genes (11): COCH, ITIH5, EGLN3, PAPPA2, MFAP1, OVGP1, BRINP2, ADAMTS6, IGFBP4, CD209, ADAMTS8
Column: DataSheet1.xlsx-down_matrisome_genes_TF_pert-Unnamed_3
Caption: Click here for additional data file

Genes (13): WFIKKN2, COL27A1, EPYC, CSF2, MDK, PSPN, SEMA5B, SERPINA9, ADAMTS15, ESM1, CTSE, IL18, IL15
Column: DataSheet1.xlsx-down_matrisome_genes_TF_pert-Unnamed_4
Caption: Click here for additional data file

Genes (22): S100A9, TGM3, ANXA3, TPO, F13A1, IFNG, S100A4, COLEC11, MMP19, TNFSF14, CCL5, CXCL10, CLEC12B, CXCL3, CCL13, CCL2, SLPI, TGFBI, ADAMTSL1, BMP2, F10, IL6
Column: DataSheet1.xlsx-down_matrisome_genes_TF_pert-Unnamed_5
Caption: Click here for additional data file

Genes (11): PXDN, COL8A1, LOX, PRSS12, INHBB, FGF5, GPC6, NTN4, CST2, CST4, IGFBPL1
Column: DataSheet1.xlsx-down_matrisome_genes_TF_pert-Unnamed_6
Caption: Click here for additional data file

Paper: PMC9301135 (part 4 of 7)
